Gene lists read by software from the paper's tables and supplementary files (Rummagene). Names were converted to human gene symbols, whatever the organism studied; row order is not kept.

Genes (731): A4GALT A4GNT AADACL3 AARD ABCA13 ABCD1 ACADSB ACKR2 ACOXL ACP7 ACRV1 ACSS3 ACTN2 ACTRT3 ACVR2A ADAM32 ADAMTS12 ADAMTS2 ADAMTSL1 ADAMTSL3 ADCYAP1R1 ADGRB1 ADGRE1 ADGRG2 ADGRG3 ADGRG5 ADORA3 AFM AGMAT AICDA ALCAM ALOX15 ALPK3 ALX4 AMOT AMY2B ANGPT2 ANGPT4 ANGPTL2 ANKFN1 ANKRD2 ANKRD34B ANO2 ANXA1 AOAH APBA2 APBB1IP APOD AQP4 AQP7 ARAP3 ARG1 ARHGAP25 ARHGAP4 ARHGDIB ARL11 ARL9 ARRDC5 ART5 ASPHD2 ATP13A5 ATP2B3 B3GNT8 BANK1 BARX1 BCL11A BEST2 BEST3 BMX BRINP2 BTK BTLA C1QA C1QB C1QC C1QTNF3 C2CD4D C3AR1 C5AR1 C5AR2 C7 CACNA2D1 CACNA2D2 CACNG2 CACNG4 CADM2 CALML3 CAMK1G CAMP CARD11 CARD9 CASS4 CBARP CCDC110 CCDC63 CCDC8 CCK CCL4 CCM2 CCM2L CCR1 CCR2 CCR4 CCR5 CCR7 CD163 CD180 CD2 CD22 CD248 CD27 CD300A CD300LB CD300LF CD36 CD37 CD4 CD5 CD52 CD53 CD74 CD80 CD84 CD86 CD8A CD93 CDC14A CDH15 CDX1 CEACAM1 CEACAM3 CEBPE CERS6 CHL1 CHRNA2 CHST13 CHSY3 CIMAP1C CLCA1 CLCN1 CLDN24 CLEC10A CLEC12A CLEC14A CLEC3A CLEC3B CLEC4D CLEC4E CLEC7A CLIP4 CLSTN2 CLXN CMA1 CMKLR1 CNGB1 CNN3 CNRIP1 CNTN2 CNTNAP3 COCH COL12A1 COL14A1 COL15A1 COL6A2 COLEC12 CORO1A CPLX1 CPN2 CPNE9 CPZ CR2 CRABP1 CRABP2 CRACR2A CRIP3 CRISPLD2 CRNN CSF2RB CSF3R CSGALNACT1 CSRNP3 CTLA4 CTNNA3 CTNND2 CTSE CTSS CXCL12 CXCL14 CXCR3 CYBB CYFIP2 CYP1A1 CYP1A2 CYP26B1 CYP2W1 CYP8B1 CYTH4 DBH DCT DET1 DEXI DISC1 DKK2 DKK4 DLL4 DLX1 DMTN DNAH5 DNAJC5B DNASE1L3 DOCK10 DOCK2 DPEP2 DPP10 DPP4 DPYD DTHD1 DYNAP DYSF ECEL1 ECT2L EDIL3 EEF2K EGFLAM EGR4 ELAVL3 ELFN1 ELFN2 EMILIN2 EPB41L3 EPHA10 EPX ERP27 EVA1A EVI2A EVI2B F2 F2RL2 F5 FAM131B FAM163A FAM167B FAM171B FAM184A FAM221B FAM229A FAM47E FAM78A FAP FAT3 FBLN7 FBN1 FBXL7 FBXW10 FCER1G FCGR2B FCRL5 FGF17 FGF5 FIBCD1 FLI1 FLT1 FMN2 FMNL1 FNDC1 FOXD1 FOXF1 FOXL1 FOXN4 FRZB FSTL1 FSTL4 FSTL5 FUT7 FXYD2 FXYD5 G0S2 GALNT4 GALNT6 GATA2 GBGT1 GBP5 GBP6 GFPT2 GFRA2 GIMAP6 GJA3 GJC1 GJC3 GLB1L3 GNRHR GPC5 GPM6A GPR156 GPR18 GPR183 GPR21 GPR50 GPR84 GPR88 GPRASP2 GPRIN3 GPSM3 GRAP2 GREM2 GRID1 GRIFIN GRIN2B GUCA1B HAL HAO2 HAPLN2 HAPLN3 HAVCR2 HBEGF HCK HCLS1 HECW1 HEPH HERC3 HHATL HK2 HLX HOXB9 HS3ST3A1 HSD11B1 HSD3B2 HSF2 HSPA1B HTR2B HTR3A HTR3B HTRA3 HTRA4 ICOS IFITM10 IFNE IGF1 IGF2 IGLON5 IGSF6 IKZF1 IL10RA IL12B IL17F IL1B IL22RA2 IL23R IL2RA IL2RG IL6 INSRR IQGAP2 ITGA4 ITGA5 ITGAL ITGAM ITGAX ITGB2 ITIH3 ITIH5 ITM2A JAKMIP2 JSRP1 KBTBD7 KCNE2 KCNG1 KCNH6 KCNJ14 KCNK10 KCNK13 KCNK2 KCNK3 KCNMB3 KDELR3 KDR KIF26B KLF14 KLF8 KLK1 KLK14 KLK7 KRT222 KRT25 KRT28 KRT31 KRT73 KRT75 KRT82 KRT84 KRTAP5-5 KRTAP7-1 KYNU LAG3 LAIR1 LAMC1 LAPTM5 LCE3D LCE3E LCP2 LDB2 LEF1 LGI3 LHFPL7 LHX2 LHX5 LIMA1 LINGO4 LMO3 LMOD2 LMX1A LMX1B LOXHD1 LRIT2 LRRC25 LRRC55 LTBP1 LY86 LY9 MAGEE2 MAOB MAP1S MARK1 MBOAT4 MC4R MCEMP1 MEF2C MFAP2 MFNG MGAM MIXL1 MMP12 MMP2 MMP25 MMP8 MMP9 MOGAT1 MOV10L1 MPEG1 MRGPRF MRLN MS4A7 MSR1 MTR MYL7 MYO1F MYO1G MYOC MYOZ1 NAGS NAP1L2 NAV3 NCCRP1 NCF1 NCF2 NCF4 NCKAP1L NEB NEFH NEK10 NELL2 NFAM1 NGFR NLRP3 NMU NOG NOX4 NPHS1 NPR3 NRIP1 NRROS NRXN1 NRXN2 NTRK1 NTRK2 NUCB2 NUDT3 NWD1 OLFM2 OLFML3 OPRL1 OSM OTOA OTOGL OXT P2RX1 P2RX5 PADI2 PARVG PAX1 PAX5 PCDH17 PCSK4 PDE10A PDE1C PDE7B PDGFRB PECAM1 PEG10 PGLYRP4 PHEX PHYHIP PI16 PIK3R5 PIRT PITX1 PIWIL2 PLA2G2F PLAC8L1 PLAG1 PLAT PLCB2 PLD4 PLD5 PLEK PLSCR1 PLXND1 PMFBP1 PNOC POU2F2 POU6F2 PPP1R9A PRELP PREX1 PRKCB PRLR PROK2 PROM1 PROX1 PRPF8 PRPH PRR32 PRR5 PSMB11 PSTPIP1 PTAFR PTCHD4 PTGIR PTHLH PTPN22 PTPN7 PTPRC PTPRN2 PYHIN1 RAB37 RAC2 RAI14 RASAL3 RASL10B RASSF2 RASSF9 RBM47 RCN3 RCSD1 RDH16 RFTN1 RGS18 RGS5 RHAG RIMS4 RNASE1 RNF151 ROBO4 RPH3A RPRM RPRML RPTN RSPH14 RSPO1 S100A5 SAMSN1 SAXO4 SCIN SCNN1G SCO2 SDK1 SEC14L4 SELP SELPLG SERPIND1 SERPING1 SEZ6L SFRP4 SFTPA1 SGIP1 SH2D2A SHISA6 SIGLEC1 SKAP1 SLA SLAMF8 SLC11A1 SLC13A5 SLC14A1 SLC15A1 SLC16A14 SLC16A7 SLC16A9 SLC19A3 SLC1A2 SLC22A7 SLC24A4 SLC25A2 SLC26A3 SLC26A4 SLC26A5 SLC26A8 SLC2A10 SLC2A3 SLC35D3 SLC47A1 SLC4A10 SLC6A1 SLC6A7 SLCO5A1 SLFN14 SLITRK5 SMTNL1 SNAP91 SNTB1 SORCS2 SORCS3 SOWAHD SOX30 SP8 SPAG17 SPARC SPI1 SPMIP8 SPOCK2 SPON2 SPRR2F SQLE SRGN SRMS SRRM3 SSC5D ST3GAL3 ST8SIA2 STAB2 STAP1 STARD8 STAT1 STAT4 SULF1 SYBU SYCE1 SYCE3 SYT9 TAC1 TAGLN3 TAT TBX15 TBX2 TCEAL3 TCEAL5 TCF23 TEK TEKT3 TENM2 TENM3 TESPA1 TFAP2B TFAP2E TFEC TGM3 TGM6 THEMIS2 TIE1 TIFAB TIMP4 TKTL1 TLDC2 TLL2 TLR7 TLR8 TMC1 TMEM119 TMEM132B TMEM132E TMEM202 TMEM255B TMEM59L TMEM63C TMIGD3 TMSB10 TNFRSF17 TNFSF14 TPH1 TRAM1L1 TREM1 TREM2 TRIM71 TRPC7 TRPV2 TRPV6 TSHZ3 TSPAN10 TTBK1 TTC23L TXNDC2 TYMP TYROBP UBASH3A UGT2A1 UMODL1 UNC45B USH2A VAV1 VGLL1 VMO1 VSIG2 VSIG8 WAS WDFY4 WDR72 WFDC12 WIPF1 WLS WNT1 WNT2B WNT5A XIRP1 XIRP2 ZBP1 ZBTB16 ZCCHC18 ZEB2 ZFP42 ZSCAN18 ZSCAN20
Column: mmc2.xlsx-Sheet1-Gene
Caption: group of 734 genes that were differentially expressed in all three groups (Figure 3C; **Table S1**)  Table S1. Common gene expression across three indicated groups, related to Figure 3

Genes (723): A4GALT A4GNT AADACL3 AARD ABCA13 ABCD1 ACADSB ACKR2 ACOXL ACP7 ACRV1 ACSS3 ACTN2 ACTRT3 ACVR2A ADAMTS12 ADAMTS2 ADAMTSL1 ADAMTSL3 ADCYAP1R1 ADGRB1 ADGRE1 ADGRG2 ADGRG3 ADGRG5 ADORA3 AFM AGMAT AICDA ALCAM ALOX15 ALPK3 ALX4 AMOT AMY2B ANGPT2 ANGPT4 ANGPTL2 ANKFN1 ANKRD2 ANKRD34B ANO2 ANXA1 AOAH APBA2 APBB1IP APOD AQP4 AQP7 ARAP3 ARG1 ARHGAP25 ARHGAP4 ARHGDIB ARL11 ARL9 ARRDC5 ART5 ASPHD2 ATP13A5 ATP2B3 B3GNT8 BANK1 BARX1 BCL11A BEST2 BEST3 BMX BRINP2 BTK BTLA C1QA C1QB C1QC C1QTNF3 C2CD4D C3AR1 C5AR1 C5AR2 C7 CACNA2D1 CACNA2D2 CACNG2 CACNG4 CADM2 CALML3 CAMK1G CAMP CARD11 CARD9 CASS4 CBARP CCDC110 CCDC63 CCDC8 CCK CCM2 CCM2L CCR1 CCR2 CCR4 CCR5 CCR7 CD163 CD180 CD2 CD22 CD248 CD27 CD300A CD300LB CD300LF CD36 CD37 CD4 CD5 CD52 CD53 CD74 CD80 CD84 CD86 CD8A CD93 CDC14A CDH15 CDX1 CEACAM1 CEACAM3 CEBPE CERS6 CHL1 CHRNA2 CHST13 CHSY3 CIMAP1C CLCA1 CLCN1 CLDN24 CLEC10A CLEC12A CLEC14A CLEC3A CLEC3B CLEC4D CLEC4E CLEC7A CLIP4 CLSTN2 CLXN CMA1 CMKLR1 CNGB1 CNN3 CNRIP1 CNTN2 CNTNAP3 COCH COL12A1 COL14A1 COL15A1 COL6A2 COLEC12 CORO1A CPLX1 CPN2 CPNE9 CPZ CR2 CRABP1 CRABP2 CRACR2A CRIP3 CRISPLD2 CRNN CSF2RB CSF3R CSGALNACT1 CSRNP3 CTLA4 CTNNA3 CTNND2 CTSE CTSS CXCL12 CXCL14 CXCR3 CYBB CYFIP2 CYP1A1 CYP1A2 CYP26B1 CYP2W1 CYP8B1 CYTH4 DBH DCT DET1 DEXI DISC1 DKK2 DKK4 DLL4 DLX1 DMTN DNAH5 DNAJC5B DNASE1L3 DOCK10 DOCK2 DPEP2 DPP10 DPP4 DPYD DTHD1 DYNAP DYSF ECEL1 ECT2L EDIL3 EEF2K EGFLAM EGR4 ELAVL3 ELFN1 ELFN2 EMILIN2 EPB41L3 EPHA10 EPX ERP27 EVA1A EVI2A EVI2B F2 F2RL2 F5 FAM131B FAM163A FAM167B FAM171B FAM184A FAM221B FAM229A FAM47E FAM78A FAP FAT3 FBLN7 FBN1 FBXL7 FBXW10 FCER1G FCGR2B FCRL5 FGF17 FGF5 FIBCD1 FLI1 FLT1 FMN2 FMNL1 FNDC1 FOXD1 FOXF1 FOXL1 FOXN4 FRZB FSTL1 FSTL4 FSTL5 FUT7 FXYD2 FXYD5 G0S2 GALNT4 GALNT6 GATA2 GBGT1 GBP5 GBP6 GFPT2 GFRA2 GIMAP6 GJA3 GJC1 GJC3 GLB1L3 GNRHR GPC5 GPM6A GPR156 GPR18 GPR183 GPR21 GPR50 GPR84 GPR88 GPRASP2 GPRIN3 GRAP2 GREM2 GRID1 GRIFIN GRIN2B GUCA1B HAL HAO2 HAPLN2 HAPLN3 HAVCR2 HBEGF HCK HCLS1 HECW1 HEPH HERC3 HHATL HK2 HLX HOXB9 HS3ST3A1 HSD11B1 HSD3B2 HSF2 HTR2B HTR3A HTR3B HTRA3 HTRA4 ICOS IFITM10 IFNE IGF1 IGF2 IGLON5 IKZF1 IL10RA IL12B IL17F IL1B IL22RA2 IL23R IL2RA IL2RG IL6 INSRR IQGAP2 ITGA4 ITGA5 ITGAL ITGAM ITGAX ITGB2 ITIH3 ITIH5 ITM2A JAKMIP2 JSRP1 KBTBD7 KCNE2 KCNG1 KCNH6 KCNJ14 KCNK10 KCNK13 KCNK2 KCNK3 KCNMB3 KDELR3 KDR KIF26B KLF14 KLF8 KLK1 KLK14 KLK7 KRT222 KRT25 KRT28 KRT73 KRT75 KRT82 KRT84 KRTAP7-1 KYNU LAG3 LAIR1 LAMC1 LAPTM5 LCE3D LCE3E LCP2 LDB2 LEF1 LGI3 LHFPL7 LHX2 LHX5 LIMA1 LINGO4 LMO3 LMOD2 LMX1A LMX1B LOXHD1 LRIT2 LRRC25 LRRC55 LTBP1 LY86 LY9 MAGEE2 MAOB MAP1S MARK1 MBOAT4 MC4R MCEMP1 MEF2C MFAP2 MFNG MGAM MIXL1 MMP12 MMP2 MMP25 MMP8 MMP9 MOGAT1 MOV10L1 MPEG1 MRGPRF MRLN MS4A7 MSR1 MTR MYL7 MYO1F MYO1G MYOC MYOZ1 NAGS NAP1L2 NAV3 NCCRP1 NCF1 NCF2 NCF4 NCKAP1L NEB NEFH NEK10 NELL2 NFAM1 NGFR NLRP3 NMU NOG NOX4 NPHS1 NPR3 NRIP1 NRROS NRXN1 NRXN2 NTRK1 NTRK2 NUCB2 NUDT3 NWD1 OLFM2 OLFML3 OPRL1 OSM OTOA OTOGL OXT P2RX1 P2RX5 PADI2 PARVG PAX1 PAX5 PCDH17 PCSK4 PDE10A PDE1C PDE7B PDGFRB PECAM1 PEG10 PGLYRP4 PHEX PHYHIP PI16 PIK3R5 PIRT PITX1 PIWIL2 PLA2G2F PLAC8L1 PLAG1 PLAT PLCB2 PLD4 PLD5 PLEK PLSCR1 PLXND1 PMFBP1 PNOC POU2F2 POU6F2 PPP1R9A PRELP PREX1 PRKCB PRLR PROK2 PROM1 PROX1 PRPF8 PRPH PRR32 PRR5 PSMB11 PSTPIP1 PTAFR PTCHD4 PTGIR PTHLH PTPN22 PTPN7 PTPRC PTPRN2 PYHIN1 RAB37 RAC2 RAI14 RASAL3 RASL10B RASSF2 RASSF9 RBM47 RCN3 RCSD1 RDH16 RFTN1 RGS18 RGS5 RHAG RIMS4 RNASE1 RNF151 ROBO4 RPH3A RPRM RPRML RPTN RSPH14 RSPO1 S100A5 SAMSN1 SAXO4 SCIN SCNN1G SCO2 SDK1 SEC14L4 SELP SELPLG SERPIND1 SERPING1 SEZ6L SFRP4 SFTPA1 SGIP1 SH2D2A SHISA6 SIGLEC1 SKAP1 SLA SLAMF8 SLC11A1 SLC13A5 SLC14A1 SLC15A1 SLC16A14 SLC16A7 SLC16A9 SLC19A3 SLC1A2 SLC22A7 SLC24A4 SLC25A2 SLC26A3 SLC26A4 SLC26A5 SLC26A8 SLC2A10 SLC2A3 SLC35D3 SLC47A1 SLC4A10 SLC6A1 SLC6A7 SLCO5A1 SLFN14 SLITRK5 SMTNL1 SNAP91 SNTB1 SORCS2 SORCS3 SOWAHD SOX30 SP8 SPAG17 SPARC SPI1 SPMIP8 SPOCK2 SPON2 SPRR2F SQLE SRGN SRMS SRRM3 SSC5D ST3GAL3 ST8SIA2 STAB2 STAP1 STARD8 STAT1 STAT4 SULF1 SYBU SYCE1 SYCE3 SYT9 TAC1 TAGLN3 TAT TBX15 TBX2 TCEAL3 TCEAL5 TCF23 TEK TEKT3 TENM2 TENM3 TESPA1 TFAP2B TFAP2E TFEC TGM3 TGM6 THEMIS2 TIE1 TIFAB TIMP4 TKTL1 TLDC2 TLL2 TLR7 TLR8 TMC1 TMEM119 TMEM132B TMEM132E TMEM202 TMEM255B TMEM59L TMEM63C TMIGD3 TMSB10 TNFRSF17 TNFSF14 TPH1 TRAM1L1 TREM1 TREM2 TRIM71 TRPC7 TRPV2 TSHZ3 TSPAN10 TTBK1 TTC23L TXNDC2 TYMP TYROBP UBASH3A UGT2A1 UMODL1 UNC45B USH2A VAV1 VGLL1 VMO1 VSIG2 VSIG8 WAS WDFY4 WDR72 WFDC12 WIPF1 WLS WNT1 WNT2B WNT5A XIRP1 XIRP2 ZBP1 ZBTB16 ZCCHC18 ZEB2 ZFP42 ZSCAN18 ZSCAN20
Column: mmc2.xlsx-Sheet1-EnsemblID
Caption: group of 734 genes that were differentially expressed in all three groups (Figure 3C; **Table S1**)  Table S1. Common gene expression across three indicated groups, related to Figure 3

Genes (9): CD2 CRABP1 CXCL14 DLX1 LHX5 MYC MYOZ1 SP8 WNT2B
Column: mmc3.xlsx-Sheet1-Unnamed_0
Caption: for 3 s, 60 °C for 30 s. Primer information can be seen in **Table S2**  Table S2. The list of primers used for qRT-PCR, related to Figures 3 and 6

Paper: PMC10275975
